Gene lists read by software from the paper's tables and supplementary files (Rummagene). Names were converted to human gene symbols, whatever the organism studied; row order is not kept.

Genes (20): AQP8, CCL11, CHI3L1, CLDN8, HMGCS2, HOXD10, IGFBP5, IGH, KLK10, MMP1, MMP3, MZB1, PCK1, PNLIPRP2, S100A8, SAA1, SLC26A2, TPH1, TRPM6, UGT2A3
Column: DataSheet1.docx-2-GSE206285

Genes (19): AQP8, CHI3L1, CLDN8, CXCL1, CXCL8, DEFB4A, DUOX2, GBA3, HMGCS2, MEP1B, MMP3, PCK1, REG3A, S100A8, SAA1, SLC26A2, SLC38A4, SLC51A, SLC6A14
Column: DataSheet1.docx-3-GSE92415

Paper: PMC12213447
